Gene lists read by software from the paper's tables and supplementary files (Rummagene). Names were converted to human gene symbols, whatever the organism studied; row order is not kept.

Genes (50): RPS20 PFN1 HPX ZNF836 DBI CSTB LAMP2 SOD1 B2M TPM3 RPLP1 PRDX2 CRACR2B CCT6B GLO1 TTR DYNLL2 ANP32B IAPP MIPEP H4C1 ALX4 UCHL1 KCNF1 HMGB2 PCBD1 SLIT1 COX6B1 OR56B2 UBE2I SNRPD3 KIF21B TXN TADA2B CHGA RPS12 H3-7 CIRBP ACP1 FKBP1A HPRT1 HIC2 YWHAE ARFRP1 TPI1 ACTA1 COX5A INS LAMA1 ALDH1A1
Column: main.nxml--Symbol
Caption: in the untransfected day 0 cells (supplemental Table S4) and in control siRNA-treated samples (**Table 1**)  Top 150 secreted proteinsP4HBCOCHRPS16HSPA8TMA7QPCTPSMA6ZBTB8OSPDIA6ERP29TRAPPC3SRP9MDH2SRSF11HNRNPA1S100A6SCG3PGRMC1RBM8AEEF1GSUMO2TKTPRDX5PGPEP1UFC1SNRPEDNPH1FKBP3HNRNPABH1-5YWHABH1-0RPRD1BDMAP1RPS28KRT9TXNDC17UBE2L3PSMA4RPL38ALDOACLSTN1MACROH2A1SCGNBTDPGK2CLIC1TPD52COX17PRDX6

Genes (47): RPS25 GGH TWSG1 PSMB6 PDIA3 MANF FAM3C DPYSL2 UBE2V1 HSP90AA1 DDT PRSS3 YWHAZ PPP1R1A UBE2V2 PPIA ABHD14A AHCY RYR3 PRDX1 HNRNPD EIF1 PCSK9 PCSK1N PGLS ENO1 CPE FAU ATP5F1D LGALS3BP MYL6 TSN ACTG1 MYH6 CST3 TUBB2B CFL1 ANXA10 UBE2N GTF3C3 SNRPD2 PPIB CARHSP1 RBM45 NYAP1 SH3BGRL3 PIN1
Column: main.nxml--Symbol_1

Genes (50): S100A6 PGK2 TKT SNRPE CLIC1 MACROH2A1 PGRMC1 YWHAB PRDX6 FKBP3 HNRNPA1 KRT9 ERP29 PSMA4 SUMO2 RPS16 SCG3 BTD DMAP1 P4HB UBE2L3 HNRNPAB UFC1 QPCT COCH PSMA6 EEF1G DNPH1 RPL38 PRDX5 RPS28 SRP9 HSPA8 TSLIG1 TRAPPC3 RPRD1B TPD52 MDH2 SRSF11 PDIA6 SCGN TXNDC17 COX17 RBM8A H1-5 H1-0 TMA7 PGPEP1 ALDOA CLSTN1
Column: main.nxml--Symbol_2

Genes (2356): COPS8 PLS3 TOR1B USP24 COL4A2 ABHD14A GOLGA5 SCAMP3 DIS3 MAGEL2 PEF1 UBQLN4 PRKACA ELAC2 DPP9 PNP EIF2B1 LZIC ARID1B CD81 NIT2 TXNDC16 PLEKHM2 CBX5 VIL1 USO1 C2 WDR33 STXBP5 CAMSAP1 PGK2 SF3A2 HDAC6 PDS5A SNAP29 VGF EPM2AIP1 GLOD4 COPS4 MAP1S B3GALNT1 CTBS CAPN1 LYSMD2 VAT1 RNASEH2A LNPK TRAFD1 PHYHIPL SRRT OGFR CENPC STX2 PDGFD EEF2 RTF2 DDX19A PEPD TBCD BCL2L13 SLTM CD99L2 CELSR3 CMC2 HPRT1 LARP4 ZCCHC8 OSBP STAMBP ACAT2 RMDN1 SRP9 PPP1R2 TMOD3 PSMB1 PAGE5 UPF1 HDHD2 SFPQ SCG3 HYOU1 KPNA2 RAD21 MGAT2 UBXN4 NIBAN2 GALNT16 DDX6 FIS1 NUDT16L1 EDC4 CLINT1 SHROOM2 RBKS SZRD1 ELOA BAIAP2L1 MVK KIF21A IAPP GOLGB1 UBE2V1 NUDCD1 MCM3 ARPC5 ANXA6 LAP3 EIF1AD PFDN5 ENOPH1 NUP62 PSMA4 DKC1 ATP6V1B2 HSPH1 SUB1 EPN1 TOP2B HSPA5 HDLBP LDAH ATXN10 BLMH ARHGEF16 AP2A1 RPLP0 AKR1C3 PTMS UNC13B CXorf38 COA4 HABP4 OSBPL8 TOM1L1 PLP2 BAG5 TMED10 CEACAM1 CAMLG PRDX4 PALM DAG1 DCTN2 IGFBP2 DFFA SERPINA6 DDI2 H1-0 DBNL METTL3 HSPD1 QPCT ECE1 MVB12A PTGES2 UQCC2 USF2 CLSTN3 DNAJC1 PITPNA XXYLT1 USH1C DPY30 STAG1 IMPDH2 ZNF836 SGSH GOLGA3 RANGRF ARF4 ESD C1GALT1C1 MYH11 PRDX5 SRP68 GINS4 NLN YAF2 RPAP3 CAMSAP3 B3GALT6 SGTA RAD23B LPIN3 CSTA NSMCE3 NDN RNASEH2C SIN3A THRAP3 FKBP4 ATIC DDB1 ITSN1 PDE5A ARNT2 PAK2 AFF4 SMARCC2 MRE11 GOLGA1 ATP5F1A EPHX1 EXOSC5 NAP1L4 LPIN1 LSM7 HP PSME1 TGFBR3 CPD NUDT19 PMM2 LYRM7 PSMB8 HDGF ISYNA1 COPB1 CHCHD4 YBX1 KAT7 AP1M2 TSLIG3B TP53I3 EPS15 CD59 MXRA7 SGCD STMN1 SEC24B PSMF1 OR56B2 ATRN TPK1 MAP1A RO60 DSG1 XRN2 BOD1L1 MLST8 ATP1B3 CD2BP2 KGD4 EEF1D LARP1 NUP37 MACROH2A2 LRPAP1 GRIPAP1 CYB5A JPT2 CDH22 DNAJC6 SUGP1 DTD2 GLB1 MTHFD1 SF3A1 AGA CD200 PSMB5 PPP1R8 TPR PTPA NOP58 MESD SOAT1 ATP1B1 UBAP2L RRM2B CMPK1 NAXE TSN SNX15 KRT6A CCT7 KIRREL2 CFB TKFC ACBD7 SEC13 SNRPB2 PTMA PSPH THOC5 ATG9A RPS5 ASCC2 FCGRT UGP2 PNN PSMG1 DNAJC9 ADH5 CASK PRPS2 WBP2 TSLIG1 IRF2BPL ALDOA TPPP3 ZC3HAV1L BLOC1S2 SERPINB6 NUDT2 CHAMP1 WDR13 SHPK SMAP2 KARS1 NHLRC3 PARP1 TATDN1 GBE1 HDDC2 CSE1L SAE1 C2orf69 PBDC1 NME2 KHDRBS1 SMARCAD1 WDR44 CDK5RAP3 CCT5 STAM OXSM SEMA5A PBLD ACYP2 DCBLD1 ACP1 ATP6V1A NCOA5 ATP5PF CTNND1 SOWAHC DDX17 PAK4 EDARADD PPIA PDZK1 DHX16 TSC22D4 DBR1 MB21D2 RTN1 SIAE CCAR1 ACO1 MAPRE1 GDI1 QSOX2 MOSPD2 MANEAL BLOC1S6 EIF5 METTL26 ARID3A LAMA1 GRHPR UBA6 HEBP1 KRT8 SLC18A3 UBE2T NAE1 CNNM3 ARFGEF2 EPDR1 PYGB LBR DNAJB11 PPM1B DUT MRTFB ACBD3 SCG5 FLRT3 MIA3 ATP6AP2 NXF1 PLEKHA5 PTK2 CCS SBSN COPB2 SYNCRIP ADAR ACYP1 CD82 NUDT14 MECP2 PTPRD GSTK1 TXNRD1 ADAM9 PLBD2 SPTAN1 CNN3 ACE PSMD6 HNRNPAB TBCB GCHFR CIAPIN1 C1orf116 PABPC4 CFL1 LASP1 NUP58 NR2C2AP ATP2B1 NAA30 NCR3LG1 LMNB2 GDI2 UBL4A NAGK NAA10 TAGLN2 PFAS CUL2 MFGE8 NUMA1 CDKN1C ST6GAL1 BAD SRI FKBP7 PRDX2 CDH1 DBI CDH17 BCAP31 PPIH PSMD9 HPGD FNDC3A LGALSL DUSP3 RWDD1 HPX HEXA LAMC1 CZIB RRP9 CORO1A TIGAR HTRA2 SGCE ING1 DIABLO CFI STX12 TALDO1 KMT2A PYM1 VCAN KPNA3 NSMCE4A ZNHIT6 MOCS2 WARS1 TSSC4 LARS1 BID IGF2 NDUFV3 VPS36 EXT2 PSMD4 EEA1 NUP210 CUL4B SERTM2 HAAO B4GALT3 PGM2 CTAGE1 TARBP2 PCMT1 HAGH PITHD1 ENOSF1 CIAO1 TPP1 UCHL1 CYB5B HNRNPUL1 IGF2R TSPYL5 QARS1 PRCP GNS NELFE SORT1 GTF2A2 PLEKHA6 CACYBP NUCLEOLIN JPT1 FTL LSM4 C19orf53 NDUFS4 LRRFIP2 ARPC1A HAT1 ERC1 CSTF1 DSC1 UQCRFS1 TXNDC9 LYAR NRP1 SYN1 CDKN2C AMPD2 MPHOSPH8 SARNP NUFIP2 PLS1 TLN1 GNAS TGFB1 TXNRD2 SQSTM1 ATP6V0D1 EIF4EBP1 PPP6R3 ATP6AP1 CEP55 TPM1 CHGB S100A6 MAN1B1 GSTM3 NEK9 MAP7D2 RERE H1-10 AKAP8L RBBP9 SKIC8 PYCARD PLEC NCOA6 DDT COX17 FAM177A1 UBQLN1 ADSL KRT85 HYI KRT17 IGFBP7 UBA2 PFDN1 ENO2 HOOK1 PLXNA3 DLST AP2A2 UBR4 RBM45 EMC10 DEK GADD45GIP1 TAF15 EIF4B GOT1 RCN2 HRNR TERF2IP YWHAH SRSF4 ZSCAN18 CMC1 VAC14 CPSF1 COL6A1 LRRC20 PAM ATXN3 NAGA CLYBL EPB41 IGFBP3 VTI1B DNAAF10 GNPTG CSTB ULBP3 COPS7B MRPS23 NOLC1 GPD1 CDC26 HDAC4 U2SURP ARPC3 OR4C16 TECR LSS PRR36 PPP1R12A MAPK1 MRGBP GRN AKR1A1 TIMCC ATP6V1D ADGRL1 SHBG FAM20B VWA5B2 PDXP PSMD13 LIMA1 COX4I1 M6PR BKGD ERAP1 PIN4 MAP2K2 SLC29A1 HACD3 AGRN FDPS SMPD1 ESYT1 PEBP1 RBMX NQO2 RPA3 ANP32B COX5A BTN2A1 HP1BP3 ZG16B CTNNBL1 VPS4B PPP1R21 LSM1 MATR3 ADK SERPINB12 TOM1 CRCP GPC1 SDF2 SCIN CNOT10 MDH1 AHCTF1 MYH10 TXN LRRFIP1 SEC24C RPS21 C15orf40 ZYX SHISA5 NISCH CDK12 GALK2 GALNT7 S100A11 B2M TIA1 PA2G4 RTN4 LGALS7 SCP2 EMD XTBD1 CALR UBA1 YWHAB TRNT1 C10orf90 GLUD1 RPRD2 PTPRN2 MAVS UAP1 FLVCR1 THOP1 ANP32A CAPNS1 TSLIG2 HSPE1 EDIL3 HARS1 NUCB2 KRT27 PDCD10 PSMB7 CD58 CPOX SSBP1 HIP1R APOA2 VPS26C RABL6 PSAT1 PRNP GTF2F1 PLAA EIF3G P4HB PRKCSH USP15 THUMPD1 H1-5 UBXN7 SCML2 FKBPL ARCN1 PLPBP FAM3C ADAMTS2 PDCD6IP AIFM1 TSPAN7 LARP7 PSMD3 GNPDA2 TRAP1 SMOC1 PDZD11 MANF DIDO1 TOX4 EIF2AK2 TOR1AIP2 VASN TNPO2 SIRT2 FREM2 CNTN1 OSGEP DDX21 APOO SRRM2 SLC44A1 KRT9 SCRIB PNPO NPDC1 AP1B1 PRUNE2 RNH1 CD9 MVD ARG2 ACIN1 TCP1 XIAP BANF1 NRDC CDC5L ARHGAP1 RBM6 SEPSECS SMS UNC45A PAAF1 NFASC CLSTN1 CSTF2 ASAP1 GRPEL1 SEPTIN6 IGFBP5 FKBP9 ABAT SAFB SDHAF4 STBD1 PPCS HDHD3 CELSR2 MYH9 EFNA1 CDC42BPG RNMT NT5DC3 PSMA3 ATP6V1G1 PLOD1 ITGB1 APOC3 GFUS SH3GL1 ACTR1B GPALPP1 PSMD12 CDCP1 ZNF512B CYB5R3 NDUFS6 CLIP2 LMO7 LANCL1 ATP1A1 INSM1 PDE6D ZNF516 RPS3A INS TSG101 DSP DYNLRB1 TAB1 ADRM1 STAU1 KYAT3 ALDH9A1 CD63 ECH1 NELFA TADA2B CST3 RAB11FIP1 MAN2B1 TRIM24 RBM17 RRM1 NAP1L1 ERP29 MEPCE LSM14A DNPEP PCSK2 APPL2 TXNDC17 EXOSC9 G3BP2 PLCB3 SERPINA10 CKB FARP1 SERPINH1 ATP5IF1 SAP18 RIDA ERICH5 TCOF1 TACC3 ANXA7 TPI1 ANG ATOX1 LRRC47 CHGA COIL PTBP1 PDIA6 SLC3A2 RNF214 IGBP1 QSOX1 ZNF140 PRRC1 PUF60 MPG SCLY HMGB3 NIF3L1 PUDP FLNB NARS1 PDCD5 CEP170 SLC39A10 STIM1 COG7 GGCT STUB1 WDR18 ARFGAP2 SCRN3 PFKFB2 INPP1 RTCA BOLA2 TRIM25 DDX42 NDUFS5 STIP1 SPON1 SMARCC1 NT5C ARPC5L SEPTIN9 ELAVL1 RECQL PPM1E PPA1 AIMP2 SEC23B PSMD5 IPO9 EFHD2 CUL3 HNRNPD CLSTN2 GPD1L RPL5 DNAJC8 PRPF4 REG4 DNAJB9 IST1 ME2 CARS1 RPE EIF2S1 PPT1 FAH RBM42 RCOR3 ABHD10 EIF3C STC2 SEPTIN10 DCPH1 EIF2B2 MYG1 H1-2 COL22A1 UBE3A NCBP3 SEZ6 NT5DC1 BAG4 RPRD1A QNG1 ANK1 GART ATP6V1H FAM3B PREP GSN MCM6 VEGFA MYO6 C2orf76 TRMT112 DNAJC13 MANBA PDS5B EIF5B CDH2 MYH14 MYCBP C1orf50 KHSRP ATRX CCT6B GNG12 CPA1 NECAP2 PSME2 ASAH1 ZC3H4 DNAJB1 CPE WIZ ROR2 EIF3B PLCG1 HNRNPM KRT18 QPRT LHPP ATXN2 MCCC2 EPRS1 APP POFUT1 CRK ANXA4 FAM174A RBM26 PAICS MIX23 PLIN3 SYNRG SERPINI1 ZNF638 CRYZ GET3 ASB9 MMAB COA6 VTN CMC4 NUCKS1 NFU1 AHSA1 YY1 LACTB2 CEP97 EIF2S2 TOR1AIP1 ISOC2 GIPC2 FOXRED2 EZR EIF4E TBC1D5 PCSK9 RPA1 RUFY1 AKR1C4 YIPF3 MPP1 CAPZA2 SDCBP S100A9 NCSTN PATZ1 PGP PSMA7 NSF ERMN RDX ACO2 GEMIN6 KRI1 ACOT13 PTPRN FARSB FH PTPN23 ATP5F1B PACSIN2 RTF1 MAN2A2 DARS1 CHST9 CANT1 TBCA HS1BP3 ITPA QDPR CRTC1 HNRNPR SNW1 MEAK7 CHAC2 TIPIN PRUNE1 HCFC1 CAMK4 HLCS GLTP SIL1 TXNDC12 ARK2N VAMP8 DCTD CHMP1A DERA GTF2E1 WFS1 TTLL12 HEXB IDH2 P4HTM NDUFA8 NUDT13 EXTL2 CDH4 FGFR4 RFC1 MAN2B2 CORO1B SUPT5H SLIRP COX7A2 S100A8 PFKL C1orf35 FKBP1A GALT MIA2 RCC2 RNASE4 SNX2 MRPL49 SAMHD1 PPIB PPP5C GAA ASNS GTF2I EIF4G3 POLR1F ZHX3 PDLIM1 STX6 LRP11 BMP2 PSMB2 GFPT1 BSG TCERG1 SCAF8 GSTM5 UGGT1 SEC24D NUDCD3 SOD1 LMAN1 NEO1 SEPHS1 PHIP KCTD12 SAA4 MCFD2 MAB21L4 IFT25 MPZL1 TOMM34 GAPDH LGALS3BP APEX1 USP11 TSTD1 NAXD SLC38A10 CTSA DNAJC3 STXBP2 BUD13 UNG ARIH2 IRGQ NUCB1 NAGLU MTSS2 PCSK1N COX6B1 EML4 SOD2 FNIP1 SNX9 FLNA NUP50 PTK7 GPATCH2 VWA1 RIF1 WASHC2A GCSH TGOLN2 CNPY4 LNPEP MAGED2 PPIG SERPINA5 PPP1R3E ARFGAP3 MKI67 SYAP1 PHGDH HSD17B10 GLRX MIPEP SMC4 XRCC6 HMGCS1 DPP4 WASHC2C ASL EIF3D PSMA1 TPRKB RPL21 SBDS SEC23A ANKS1A DDX23 SCGN TSR2 B4GALT4 PRKAR1A FASN AK2 ARRDC1 ALDOC RBM25 TPM4 MCM2 LZTFL1 PGAM5 LAMP2 DGUOK TF PCSK1 MRPL42 SND1 WDR1 CLTC SCG2 MRFAP1 PTPRS YWHAZ BAX SH3KBP1 TRIP11 GGA1 ATXN2L APOA1 PRPF19 NOP56 NCAM1 ASRGL1 CHMP4A SRP14 PTPRZ1 B4GALT1 FXR2 ME1 NPEPL1 VAPB GMPS TCEA1 SPAG9 HSPG2 XPO1 BPNT1 PLXDC2 NUDT9 DSC2 SYTL1 GALE MAP4 FTO OGFOD1 TMOD2 SMARCA5 SNCB ANXA1 CCAR2 PTS FN3KRP RPP30 UBXN1 SSRP1 PRKDC IRF2BP1 ADSS2 G3BP1 HSD17B4 C17orf75 MAN1C1 CAPZA1 GORASP2 DNMT1 FUCA1 PCNP TBCC YJU2 ZFR GAMT ZMYM2 GINS3 IGFBPL1 EHMT2 CCDC124 NMI ALAD KDM3B UBE2S KPNB1 POP1 DDR1 RIC8A APEH EHD1 EIF4G1 SETD3 MMP2 ADAM22 CDH16 TRIP10 SART1 PXDN CERT1 DAP ACTR3 SF3B3 CHERP NRCAM MAP7D1 CD14 RTBDN YTHDF1 ATP6V1B1 SEPTIN5 MAD2L1 PGM1 RANBP1 GOLM2 CRIP2 PTPN12 FUBP1 FBP1 HSPA4L RPL14 TPD52L2 SNCA PCNA HEBP2 PRPF3 PPP4R2 MBP SH3BGRL2 GMPR2 CWC27 SCAF4 HSPA9 ARMC10 CDH6 LENG1 ARFIP1 SELENOP PCDHA11 APRT PPP1R7 LAMTOR3 MTMR3 FNBP4 USP39 USP10 GNA11 NR3C1 RPL3 CREG1 CAP1 PABIR1 CHD4 VPS28 WAPL DPP7 GTF3C3 PKM DCPS RBM12 HEPACAM2 DYNC1I2 TMSB4X CYP20A1 PLRG1 TPT1 ARSA UGDH PFDN4 KIAA1191 PABPC1 SF3A3 IWS1 GCFC2 CANX DPP3 CKMT1A NHERF1 PSMC3 RRM2 TIPRL RPL6 STK24 UHRF1 RPA2 AKT1S1 RAE1 BCAM WDHD1 COPG2 KIFBP PSMB4 COPA ERP44 IL1RAP FDX2 GAPVD1 FLG TCEAL4 DMTN ARHGEF7 PLOD2 DSG2 CTNNA1 LYSMD1 ITM2B LAMP1 KIAA1143 TFAM RCC1 PRPSAP2 PTRHD1 OPTN HSPA2 HBS1L MIS12 GPX4 PLD3 TIMM8B DCXR PFN1 PPP4R3A SERPINA1 ADISSP LIPC NPTX2 PARD3 BCL7A RPL7 DSTN NMRAL1 NECAP1 HADH MINPP1 TBC1D10B ARPIN SORD EIF2A PCBD2 PCYT2 STRN RPLP2 IDH1 ACOT7 NOP2 PGM3 MMP15 GM2A WDR54 PIN1 VASP THOC2 IAH1 UIMC1 GSPT1 PAIP1 BCOR TXNL1 ACLY TRIP12 PSMD8 ANKS4B BPNT2 FRAS1 GKAP1 RPL29 PDIA5 PRXL2B RNF213 CCT4 RAB5C PCYOX1 SCARB2 GPRIN1 ABHD14B MTMR9 ARFIP2 CUTC PDIA4 CD44 CD276 CTDSPL2 PALLD DHX38 TWF1 NUP54 COX19 WASF3 BAG2 SEMA3A ECI1 NPTXR URM1 RANBP2 ZNF280C APC XPNPEP1 MAN1A1 TBL1XR1 NAPA CHCHD3 TRIM28 GGH SRSF9 SYNE2 UCHL5 CDK4 WNK1 FABP5 PURB WBP11 AGO3 ROCK1 ERO1A ANXA11 PIP PPP1R9A APIP PPIC PHPT1 CAST SEPTIN8 EIF3A EPHX2 PPM1G XPO5 MED1 GOT2 CPNE3 PGLS CCT2 DCTN4 CX3CL1 DBN1 CSNK2A2 WASHC4 C1QBP COPE SF3B2 ITFG1 ZNF326 SNRPA BMP5 NME1 ALCAM KTN1 MRPL12 GANAB FAM120A ST13 PPA2 TXLNG HMGCL RP2 PCBD1 BRD4 ABHD11 TMF1 CTSD LYPLA1 LPP GNL1 NEU1 SYPL1 CHST14 ENPP1 TOLLIP ORC2 PAPLN GSS VTA1 FAM169A R3HDM1 PPL SUPT16H DCTPP1 CD99 HNRNPUL2 LAMC2 IARS1 NASP NSL1 ZNF148 SCAPER NCBP1 RBM10 SDK1 GLTPD2 RPLP1 SRA1 KLC2 SDHB HSBP1 NPEPPS RAP1GAP2 DYNC1H1 AP3B1 TXLNA HGD NUSAP1 EIF3J SERPINB9 ATG16L1 NXN CNOT3 ROBO1 KRT71 NSFL1C NUP153 ADNP CNDP2 OS9 FLG2 ACTR3B ASDURF TES SETX CWF19L1 GARS1 RRBP1 PSMB3 CLIC1 MTAP BNIP1 CALU AAR2 MIEN1 CCDC82 AKR1C2 NAA25 COX5B F10 B3GAT3 EMILIN3 LONP1 NMT1 MED4 CD46 TIMM50 FNBP1L PLOD3 F7 DYNC1LI1 LRRC4B PHLDB2 SNX27 PPCDC TGM3 PROCR PRKAR2A SWAP70 UBAP2 SDHA RBM14 CARTPT SCAMP1 NEMF PHAX PLCG2 PHF3 ATF2 UBLCP1 GPS1 RAD23A CUL5 FERMT2 LAMA5 GNAO1 SYP HIBCH MDH2 BLVRB PHACTR2 CTSL UPF3B RETREG2 MAT2B FAM3A TCEAL3 OTUD4 PVR LMAN2 OXCT1 PITPNB MPI ZPR1 DXO VPS37C CETN2 ASPSCR1 SEMA4B ARL2BP LRIF1 RAB1B LDHA CCT6A TPMT CC2D1A TCF20 PLCXD3 ZC3HAV1 UMPS CBR1 PRR12 TTC9C AP1G2 RBMXL1 SEZ6L TTC1 SSB ITGA1 TUFM CFL2 SNAP23 EXOSC2 MCRIP1 GSTA4 MAP1B KRT2 DCP1A AMACR FUCA2 COMP LDHB GPKOW MACROH2A1 SPRYD4 PKN2 ULBP2 PAFAH1B3 DDB2 RPP40 TNPO3 SPINT1 YLPM1 RPN1 PRRC2C GNAI2 CHKB RALY WASF1 LXN PDXK DDC GLO1 CDH12 CASP3 EIF2S3 PRMT5 CAPRIN1 CADPS IRF2BP2 SLC4A1AP MFAP4 ADD3 NSRP1 MARCKS TPP2 UBFD1 RCN1 HSD17B8 ABRACL GSTM2 MET DTYMK C5 TMEM132A SHTN1 ST3GAL6 ZC2HC1A CBFB CUTA PHF2 AKR1B1 GLUL EPCAM CRYZL1 ACAT1 MYDGF EIF3H ARL3 SLC7A8 KIF4A ENPP2 RBP1 CARHSP1 FAM184B PSIP1 USP8 LTA4H MATN2 TJP2 NIPSNAP3A MED9 NUDT21 SRSF11 RPL13 CORO1C CRMP1 MAP7 DSN1 SERBP1 MVB12B MCM4 APPL1 PSMB6 EEF1E1 PXK NDUFA2 CPPED1 COMMD3 AGL NUDT5 CGN NUDT16 UCHL3 RPN2 CD2AP ITCH ERO1B RBBP6 STX10 SPINDOC PSMG3 JSRP1 CRYM ISY1 TRIR CCDC22 KHK TOMM20 ENO3 CCDC85C USP5 CUL4A COL6A2 NUDC ALDH7A1 FAHD1 VARS1 RARS1 PRSS23 GGA3 ZC3H13 DDAH2 RPS3 RPL18 SPTBN2 GTF2E2 TMPO NUP214 SMPDL3A VAPA USP14 PLEKHG3 CAPG SPAG7 RBM3 COLGALT1 TWF2 DDRGK1 RTRAF RAP1GDS1 EEF1G SVIP PLXNB2 GON7 CHORDC1 S100A7 PSAP DVL2 STX7 LMNA GREM1 RAB9A ENSA PATJ PLCB4 NCOR1 OCIAD1 SDF2L1 H3-7 EIF4EBP2 HMGB2 TP53BP1 METAP2 GSTO1 MCM7 MSRA SCRN1 PRDX6 PDAP1 NANS FAF1 DLG1 COMMD4 CTPS1 CALB2 CKAP4 PGK1 DNAJC17 CDC37 EXOSC6 SERPINE2 SELENOH LAMTOR5 PPP1R10 FUBP3 PPM1A PDLIM5 NYAP1 AKAP13 CTTN ADAM10 ADH6 FGD4 POLR2M ZNF830 CDKN2A AUP1 HINT1 CMBL OXSR1 DNPH1 CCDC86 SEPTIN2 ARHGAP17 ARPC1B KRT5 GIT1 ZFYVE19 ACTL6A TXNDC5 HNRNPC TXN2 PSMD1 FLYWCH2 MELTF DDX46 C5orf22 HMBS RPL27A LSR HINT2 CAND1 BCAT2 DENR PAGR1 BCLAF1 EML2 GATD1 GSKIP PI4K2A HIRIP3 GC CCDC9 TFG SAFB2 WDR77 RANGAP1 RIPK1 RPIA MYEF2 HDDC3 LIPA ALDH16A1 PET117 NAMPT ZCCHC3 GOSR2 GNPDA1 DUSP23 TM9SF4 BAG1 STX8 KRT77 NMNAT1 PRDX3 SNRNP70 KRT16 HSPA13 SMPDL3B PRRC2A GMFB PARK7 UFC1 FSD1 HMGN4 CIRBP GNB4 TPX2 HSP90B1 SORBS2 GCA VWA5A GOLM1 NPLOC4 ARHGEF5 DHX9 TMEM184C FEN1 SPR ANXA10 SRP19 RBM12B HDGFL2 ODAD3 PFN2 F11R PPP1R18 BTD NDUFV2 NRBF2 KMT2D UBQLN2 MAN2A1 UBE2V2 MDC1 CCT3 SUGT1 HMOX2 PTGR1 RGSL1 HS6ST3 AARS1 SLK TACC1 PPIE SUMF2 TTR VCL ARPP19 CGGBP1 PRDM10 CRKL CLN5 NME3 PFDN2 ANKFY1 BRCC3 CASTOR2 SHMT2 LAMB1 DCTN1 PDXDC1 SON GOLGA4 ADPRS ARID1A REPS1 CXCL12 RAMAC HNRNPH3 CASP14 NUDT15 PRXL2A HNRNPLL COMMD10 ENO1 MORF4L2 BROX XRCC5 GHR SUOX HEATR3 TMED8 IDI1 MACF1 CDV3 NOSIP AKAP8 GLRX3 PDE12 GALNS FARSA ROCK2 GOLGA2 MOV10 CLCC1 SNX1 DIS3L2 AKAP9 USP9X KRT19 LRBA IMPA1 AP1M1 AIP ARHGDIA KIF5B HPCAL1 ISOC1 A1CF GBA1 CALML5 IPO5 BTBD17 LAGE3 REXO2 PTPRU TIMM13 CAT DNAJC2 CRELD2 PRRT3 MSH2 TIMP1 CDS2 RNPEP SYMPK GCLM MTDH SEPTIN11 DDX3X MLLT1 NCOR2 ABCF1 ATP6V1F ENPP4 ARB2A RAVER1 TPD52 TM9SF2 MYO1D KYAT1 HSP90AA1 ATP6V1C1 CARMIL1 YKT6 RSF1 PDIA3 AP3D1 LIPG TRIP4 FKBP5 PLA2G15 BPGM AGFG1 NDUFA5 CHID1 VAMP7 BSDC1 YWHAQ SHMT1 DPYSL5 CLU CHMP1B NPC2 NT5C3B CNPY2 COPG1 YARS1 CKAP5 FN1 PAPOLA GCNT1 DTD1 MAPK13 GPI NECTIN3 RTN4R SDF4 PRDX1 PPFIA1 EEF1B2 MAGOHB AHCY KRT6B LRRC57 RARRES1 APLP1 PAWR MTPN PSMD10 NIT1 ARSB SARS1 PPAT MCM5 HLA-A AIMP1 UBTD2 EGFL7 HNRNPA0 SCAMP2 AFDN DDX39A BIRC6 COBLL1 TRMT6 YTHDF2 TBC1D4 NENF DCHS1 CYCS RUVBL2 GCH1 EIF6 PROS1 CRACR2B SST ILF3 GUSB UBA5 AK1 BCAR1 RBP4 ZC3H14 PTPRF HTRA1 C1orf174 PAXX KRT1 FKBP3 PTGR2 ANXA5 SERPINB1 MTCL3 NPPC PFKM GAP43 ZFP91 GSE1 ZC3HC1 C5orf24 OTUB1 TOP1 KRR1 PSMG4 POGLUT2 DYNC1LI2 VPS35 TKT POGLUT3 DDX1 TCN2 TNR NELL2 DNMT3A ECHDC1 CDKN2AIP IMMT TCEAL5 CS CCNT1 ATP5F1D KRT14 COTL1 AAMP ATP5PD GPRIN3 HLA-B CRYGD RPL4 MYO18A GPATCH8 TFRC RANBP3 CAMSAP2 DPYSL2 PXN FXN ZC3H11A GCLC FHIT NRGN PMF1 ROBO2 NFATC2IP DCTN3 PRIM2 ATP6V0C G6PD MPRIP IQGAP1 CHST10 ATP5PB PPP1R14B ZMYND8 NCK2 EIF3F STRAP NIFK CA8 DCD HNRNPL APLP2 PAK1 POMC FNTA GIGYF2 SEC31A CRACD ACTN4 AK3 TSNAX CCT8 GPN1 CORO7 PRTFDC1 NDUFAF2 RNASET2 BORCS6 DDAH1 AKR7A2 COCH PGD TBCE SLC25A6 C9orf78 FTH1 B4GAT1 TJP1 LDLR NONO CTPS2 ALYREF HSPA4 DLD CLIP1 RNF25 GALNT2 MAP2 EPB41L3 EXOSC4 IGSF8 TARS1 PKN1 NHP2 GSR SEC16A ACTN1 SCAF11 SCYL2 SPTBN1 RACGAP1 IDS BLOC1S5 LEO1 PRSS3 PSMA2 HNRNPU CCDC12 KRT10 CACNA2D1 HMGN1 SETMAR FXYD6 BPHL AASDHPPT CPQ PRMT6 SNX5 ALDH1A1 HEXIM1 MIF LMNB1 ITIH4 EPS15L1 PIR UFD1 PKP1
Column: mmc4.xlsx-raw-PG_Genes
Caption: PXD027913_DIA_secretome_12x12

Paper: PMC9062487 (part 1 of 4)
